Paper: PMC8055995
Gene lists read by software from the paper's tables and supplementary files (Rummagene). Names were converted to human gene symbols, whatever the organism studied; row order is not kept.

Column: 41467_2021_22572_MOESM4_ESM.xlsx-For_manuscript-Gene
Caption: immune response via its transcriptional control and activation of several downstream signaling pathways (e.g. TBK**1**)  Supplementary Data 1
Genes (1002): ACO1, PCSK9, BNIP2, ARB2A, TMEM69, S100A9, WARS1, PSMB8, CEPT1, WNT9A, SF3B4, FMNL2, ZFYVE9, TNFRSF9, BRI3BP, EMG1, ESYT1, LCP1, H1-0, INVS, H1-2, TMEM40, TRIM21, CCL22, MYOF, ERG28, EPHX1, PODXL, WNT10A, PRLR, CERS2, LRRC23, COBL, LIG3, MR1, ZBED5, FDPS, DCLK2, TRIM22, TTC1, DHX58, ABCD3, JADE2, PRPF38A, SLC49A4, CXCL1, WNT7B, RASL10B, JMJD6, PHPT1, CCDC122, TAP2, MISP, ZSWIM5, UNKL, BTBD2, IGF1R, ETV7, SERPINE1, RAB4A, HSP90AB1, CCDC18, ERP27, BUB1B, RPS8, RPRD2, H2AC6, TCF12, ARHGEF25, SLC68A1, MCM10, NGFR, FPGT, MICB, HSPA4, GALNT2, VSIR, PFKP, KITLG, EPSTI1, CYP24A1, LRRC41, MTREX, NFE2L3, BTBD7, ZNF704, FZD7, ZYG11B, LRP10, ANKRD13C, TSR1, VLDLR, NECTIN1, SLC30A1, DBN1, ZBTB41, ZZZ3, XAF1, AMOTL1, NCR3LG1, UBE2V2, TWNK, UBE2H, SPATA33, PRSS27, LRAT, PRCC, RDX, PLD6, KLHL15, SOX7, MPRIP, NT5E, PITPNB, ENTPD8, KRT4, CAPN2, GPR176, PMAIP1, TGM1, TMEM183A, KCNQ5, POU6F2, SP8, NUB1, SFPQ, TEP1, IFI16, HSD17B4, TRIM25, TESMIN, CTHRC1, MYPN, TMEM255A, KIF27, GNAI3, DHCR7, RUNDC3A, CSDE1, MYO1E, TBC1D1, ACAT2, PHTF1, APOL2, RMND5B, REEP1, PRR11, MED6, MX2, TMEM151A, SEMA3D, STON2, CTSD, JARID2, STC2, FOXRED2, MXD3, CNOT12, LAMTOR5, REC8, TTLL1, SNX18, CDS1, RAP1GDS1, NCF2, KDM4A, KCNV1, SFXN3, RXRA, NUDC, METTL15, NAGA, INHBE, SHC1, REEP6, ANKRD13B, DESI2, RPL19, PDZD2, RAB5IF, RPGR, SHISAL1, PRR15, PGM1, KRT19, IRF2, SERPINB13, TLX3, SLC27A2, CISD2, RMI1, RBPMS, AGK, LBR, CDC6, PARP9, SLC29A1, MKNK1, ALDH3A1, THBS1, PTPRZ1, EREG, DTNA, NEDD1, ATP8B2, FBN2, RNF11, IGSF3, GNA13, ASB7, RBBP8NL, PHB1, BACH2, HPF1, LRRC57, PDGFD, ABCC9, NAP1L2, PADI3, NACC2, TOMM20, ZMPSTE24, CA2, PARP12, IGFBP4, CCDC61, IFIT5, DHX29, HMGN5, INSR, H2AZ2, SLC44A5, DSC3, ALDH1L1, TBX2, MEIS2, CUL3, SLC46A1, OAS2, PTGFRN, IGFBP7, NUP188, HERC6, ATP8B1, CEP95, ALDH1A3, MAP1B, PANK3, ALDH1A1, OPN3, OBSCN, SPAG9, B4GALT5, HSH2D, MAZ, SYT8, HES4, ZC3HAV1, VWF, ISG20, IL40, GPSM2, RYK, BNIP3, KIF2C, GRHL2, IFFO2, KCMF1, SELENOS, CNN3, DTX3L, RPL5, STEAP1, BEND4, SYNM, STAMBP, ATAD5, CEL, ZC3H12C, GLMN, TACSTD2, SAPCD2, AFAP1L2, NLK, SESN3, MYBBP1A, CDAN1, ASF1A, WIPF3, ARHGAP11B, LINS1, AMH, HS3ST3B1, H2BC12, LY6D, NSUN4, GCLM, EXOSC1, KRT5, PURA, C1orf116, PCDHGB7, AGAP2, EXT1, HCAR3, PAQR5, ST8SIA4, H2BC21, RIPK4, ZBTB35, SERTAD2, RALGDS, COCH, PPP2R5A, FZD10, UPK2, MYL9, KATNBL1, WDR5, APOL6, RFC3, ZSWIM3, FIBP, ZFYVE21, CACHD1, MMP24OS, PCDH10, ATP6V0E1, RBM22, MRPL37, CASP2, IQGAP2, PVR, NSDHL, SOX2, NIPAL2, PPM1E, ABLIM1, BBS12, TP53INP2, WNT4, KNL1, GPRC5A, TGFBR3, MARCKSL1, NRCAM, PPP1R15B, CANX, ZNF770, HNRNPA1L2, TGFB1, ATP1A1, TCHHL1, TSPAN13, ITGA5, TUBB4B, FOXA1, PLAAT4, RAI14, IGFBP3, ZNF280D, IL11, H3-3A, DHX37, NT5DC2, GID8, FEM1B, RABGGTB, THSD7B, HDGFL3, IRF7, ARPIN, CDK19, BMP7, SAMD9, EEF1A2, DDX60L, CDK2AP1, C12orf76, CNRIP1, PMEPA1, ZNF219, ROCK1, ACVR1, HCAR2, ACTA2, NEK7, TMOD3, TINAGL1, MAP3K6, FNDC3A, CD55, DEPDC1B, COL17A1, MAGI3, MSMO1, WIPF1, CALCB, TBC1D4, RTP4, GATA3, VEGFA, REEP5, UNC119B, PRC1, PDGFC, SACK1D, SLC30A5, SORL1, HELLS, CCND2, TRIM26, VAMP2, C6orf132, RYR2, EDA, MMP1, LAP3, HS2ST1, EMP1, ZDHHC21, IL1R2, RSAD2, CERS6, OASL, FGFR3, PDCD1LG2, LGR4, TOMM40L, EEF1B2, TIPRL, RCCD1, DUSP7, CPNE5, SREBF1, TMEM54, IL1B, KLF4, SCN3A, HOXA5, SULF2, SMAP1, FZD4, H2AC25, CCNG1, WASL, EFNB2, TLCD5, RBM5, CYP2W1, RPS27, CFB, PPP2R5E, BRSK1, SCD, SACM1L, CHKA, HOXA1, WFDC2, NAV1, SPATA13, NPLOC4, AMIGO1, ACTR1B, USP40, TET2, MYO19, UBE2L6, COPA, CCNB1, CFAP54, TNS3, TRIM29, BTD, DGLUCY, MED16, CYP26A1, NES, LAMTOR2, TRPM7, FOXC1, TYMP, CGN, DDX21, SEMA4B, RAB13, SLFN5, ADGRF1, PNPT1, FAM120A, ALG14, SMARCA5, TM7SF2, DENND5B, SVIL, HACL2, DEGS1, EPHB2, TJP3, DAB2IP, CNNM1, SALL1, AGRN, UNC5B, C6orf141, TSC1, APCDD1, SYT12, GRK3, TAX1BP1, MGAT2, MAN1A1, STAT1, MFAP3L, PDLIM7, NUDT11, SHOC1, ZNF711, COL6A2, PCDHGA9, PALS1, GRINA, GNAO1, NR2F2, IDH2, EPOP, RIN2, OAS3, RHEBL1, STING1, NRARP, HOXC4, KRT17, ZBED6, POM121, TMC6, VPS13B, PUM3, ANP32E, FNBP1L, ARID5B, CMPK2, RHCG, TRANK1, VWDE, CRACDL, GNAL, MUC2, RHOV, ABHD17A, TESK2, BCL2L1, SLC2A13, C12orf57, ZNF710, FAT2, PLEKHA7, IGFL1, GBP1, SDC4, FOXQ1, FGF2, IRF1, NAMPT, DTX4, MMP12, USP33, LAMB1, MRPL49, NCS1, MTHFD2L, EFNB3, IFITM1, RFXAP, SPG11, SEMA3C, TMEM182, ERMAP, ANKH, SPPL2A, HELZ2, PRKACB, CDC42BPG, IRF9, SECTM1, ATL3, SERBP1, OIP5, DBNL, ASH1L, BRD3, TLR6, LIF, FRRS1, TTC9, DMRTA2, UACA, VANGL1, IVD, PRXL2A, CWC25, PHIP, GNG12, RCN2, CDK12, OAT, GPX3, GLUL, ZNF93, TOX2, HOXB9, DHCR24, RAB15, PSMA5, PLSCR1, CYP26B1, ZMYND11, ACKR3, TRIM14, BOLA1, OGFR, FGD3, PSD3, MCCC2, PTGES, PFKFB2, DYNC2LI1, PITX1, RELL2, ELF3, SLC15A3, DENND4A, TIMP2, AQR, NIBAN1, SLC48A1, OAS1, GPR50, HLA-B, NEU1, STK3, PATL1, PLEKHA4, IARS2, SHFL, VTCN1, TAX1BP3, AATF, MAPK8IP2, SLC7A11, MPP7, PATJ, TNNI2, TOB2, OVOL2, CAPN1, PARP14, CP, MFSD12, MYL6, APPL2, FLI1, BSN, FRK, PCDH7, VGLL1, SLC25A21, CISD3, EPHB3, TENT5A, ZNFX1, CTSH, DCAF6, COX7A2, LZTS1, GMPR, PLCG2, MTMR7, CLK2, IFITM3, MTX3, SP100, PADI4, GAS7, PUM2, ZCCHC10, TMEM205, F2R, SQOR, PLTP, RUSF1, CCT6A, DRC9, IFI35, VEGFC, PLCB4, SLF2, FAABTP, OAZ1, PIK3C3, NKTR, IPO9, PDLIM3, PLAUR, MIS18A, GCC2, MAPKAPK2, TPRN, SORT1, CENPF, ADD3, SPOCK1, SYT17, SATB1, AP1S3, ITPRIPL2, CDKN2C, IFIT2, MRPS23, PIGK, AGR2, UQCRH, HK2, ZNG1A, NEDD9, TATDN2, CREG1, DAGLA, RNF144A, OCIAD2, UNC45A, IFI27, PLXNA2, STXBP5, RTKN2, SRSF11, ID1, TLCD4, RGS20, PHLDB2, UBN2, NOTCH3, PDPN, PSRC1, IFI44L, SSNA1, CALM3, OTULINL, SERPINB3, MARCKS, CACNA2D1, STEAP2, CMPK1, ARFGEF3, RNASEL, SNCA, TECR, CIMAP1B, IFIT3, PRRG4, VPS53, LAMP3, PTPRS, TOR4A, CEACAM1, LAMA5, COL5A3, INIP, NANOS1, FER, NLRC5, NOTCH1, TAGLN, GRB10, CRYZL1, UBL3, RPS6KC1, DDX24, IFI6, ANKRD50, IREB2, MMD, PWWP2A, PTGS1, APBB1, SP110, EFNA5, ALDH3B2, SYNE3, FN1, PIK3AP1, PITPNM1, SPRING1, KDM7A, KDELR2, HMGA1, N4BP1, SERINC5, SGK1, CYBRD1, FH, ZNF469, MELTF, TFAP2C, S100A11, THSD1, PLXNB2, CENPV, COL18A1, SLC47A2, PLAT, NDFIP1, B3GALNT2, ARL4C, TMEM80, COLGALT2, CEBPB, CDK2AP2, TRABD2A, CSRP1, ZNRF2, LPAR3, KIF14, HLA-C, ARG2, ANKRD9, SH3KBP1, UBQLN1, YBX1, EEIG2, RPL23, MMP13, LLPH, FLVCR1, LEMD3, BST2, SASH1, ISG15, NDUFS5, HNRNPUL2, ASPM, GBP4, RPS19, PPM1K, SH2B3, NFE2L2, TCF7L1, PDE4DIP, TMEM154, HSPA2, NOCT, EGFR, ADSL, AKAP12, RNF207, FBXO44, CERK, HNRNPA0, BRCA1, TOR3A, SH3GL2, USP18, GNPAT, UQCRQ, APOL3, DSC2, ADAM10, BCL11B, P3H1, TIMP3, LRP5, S100A10, PPP4R4, PYROXD1, IFIH1, CEP20, MET, KIF20A, MIGA1, AMOT, CD14, RPL4, RCOR3, MAP4K4, TARS3, MECP2, RNF223, STEAP4, ADAM8, GPR37L1, SLC6A15, TGM2, YAP1, ANKRD40, SYT7, FBXO41, NUFIP1, PSMB9, LRRC8C, CCNB2, CDKN1A, LGALS9, MIER3, ZNF559, APTX, RHOBTB1, FCHSD1, WDR43, NRIP1, KLHL27, CCL5, ALG6, AREG, EGLN1, DDIT3, RPS14, RBM8A, IL7R, MMP10, CLTRN, NUCKS1, TMEM59, ZFP36L2, NYNRIN, CPEB3, NRDC, TNPO1, BMAL2, SQSTM1, PERP, FDX1, SKAP2, AGPAT2, UBE2Z, IFIT1, CDC20, GNB4, CTSL, ARL8A, LAMA1, ARSI, NUF2, NDC1, GLTP, OXLD1, TAP1, IFI44, VDAC3, RNF213, KLHL25, KRT14, SPEF2, CELSR2, GPRIN1, WWC3, HERC5, LYPD1, RAVER2, OSBPL3, PARVB, TNC, MX1, SAMHD1, RIGI, CXCL11, PCNT, AFG2A, PSMB4, EZH1, RPAP2, DUOX2, GRAMD2B, S1PR3, APOL1, MBP, PROCR, KAZN, OPTN, IL6ST, IL1A, TM7SF3, RAB1B, ETV5, ZNF10, HLA-F, AP3B2, DPP8, TDRD7, P2RY1, DDX60, DCBLD2, HDAC5, MYO1D, EIF2AK2, HMGCR, SORCS2, KLHL36, NLGN2, LYPD6B, ADAMTSL3, MYO18A, AGL

Column: 41467_2021_22572_MOESM5_ESM.xlsx-Sheet1-Unnamed_0
Caption: via its transcriptional control and activation of several downstream signaling pathways (e.g. TBK1/IRF-3 and ISG15)17,3**2**  Supplementary Data 2
Genes (130): TLCD5, REC8, PDZD2, ZNF93, PLAUR, EDA, TMEM151A, CCND2, GNAO1, MX1, PDCD1LG2, PPM1K, SALL1, NSUN4, ZNFX1, STING1, IFIT2, CALCB, GAS7, SLC15A3, DDX60, SHFL, CXCL11, SP110, DHX58, NFE2L3, RBMX2, NAP1L2, TMEM182, IFI27, MPP7, CPNE5, LYPD6B, SCN3A, DDX60L, RNF223, BACH2, RNF144A, SPEF2, HOXB9, RSAD2, KCNV1, CCL22, PARP12, SAMD9, SLC2A13, PDPN, ISG20, OAS2, ABCC9, OAS3, EEF1A2, PODXL2, CCL5, GPR50, PRLR, DUOX2, SEMA3D, CASP2, SP8, CYP2W1, CEACAM1, ETV7, NCF2, EPSTI1, NRCAM, WARS1, ZBED6, IFIT1, FGF2, HLA-B, RIGI, CFAP54, KLF4, RYR2, OAS1, PRR15, BST2, DTNA, TNFRSF9, IRF9, TRANK1, PMAIP1, IFI6, ZC3HAV1, IFIH1, LAMA1, PLAAT4, HCAR3, VEGFC, BOLA1, HSH2D, CLTRN, XAF1, IFIT3, IRF7, PDLIM3, PTPRZ1, INHBE, GRB10, ZNF106, CISD2, PIK3AP1, IL40, LGALS9, HERC5, THSD7B, SECTM1, CMPK2, HELZ2, MTMR7, RHEBL1, HCAR2, ISG15, COLGALT2, APOL1, MAPK8IP2, HERC6, PLCG2, CIMAP1B, SYNE3, OASL, MYO18A, IL7R, IFI44L, SPOCK1, GBP4, BRSK1, LZTS1, RTP4
